Paper: PMC2868050
Source: Rummagene, which extracts columns of genes from supplementary tables. Genes are given as human symbols even where the study used another organism, and not in the table's order.

Column: 1471-2407-10-118.nxml--Gene
Caption: performed in order to evaluate the differences in the expression of IAPs family members (c-IAP**1**)  Sequences of specific probes and primers for real time RT-PCRGAPDHc-IAP1c-IAP2XIAPc-Myc
Genes (5): XIAP, MYC, BIRC2, GAPDH, BIRC3
